Paper: PMC9556772 (part 1 of 2)
Gene lists read by software from the paper's tables and supplementary files (Rummagene). Names were converted to human gene symbols, whatever the organism studied; row order is not kept.

Column: DataSheet_1.xlsx-Table_S1-Significant_DBM_Ass-Biomarker
Caption: that share the genotype of the selected biomarkers. Using Mixed integer Linear Programing (MILP)(see **Supplementary Methods**)  Click here for additional data file
Genes (15): RBM33, CELSR2, AQR, NRAS, CFAP44, KRAS, CEBPA, IDH2, SGSM1, SMC1A, NPM1, TP53, FLT3, CCND3, TBL3

Column: DataSheet_1.xlsx-Table_S2-GeneDifEx-FLT3-Column1
Caption: that share the genotype of the selected biomarkers. Using Mixed integer Linear Programing (MILP)(see **Supplementary Methods**)  Click here for additional data file
Genes (1519): CCDC13, EFCAB12, UBL3, DEF8, LCN2, HOXA7, PPIP5K1, SPNS3, FXYD6, PMM1, ANKDD1B, CT45A1, VAMP3, IFT22, GLI2, NRP2, HLCS, AMDHD2, AHDC1, NFIB, AHCY, SNX33, DHX34, SFXN3, INF2, MYT1, EDA2R, RGL1, WT1, VSIG2, NDUFS8, CACNG4, SLC35B4, POLE, EPS8L1, TARM1, SLC6A8, CPT1A, EFCAB6, MAGI2, SIPA1L1, PFKFB2, NARF, C19orf44, IL18R1, NLRC5, HOXA11, CCDC106, SRFBP1, MRTFB, TRIM68, YBX2, SPATA17, LMX1B, CHI3L1, MAF, NMU, VSIG10, HS3ST1, MICU3, DYSF, TBCCD1, DENND3, MYO15A, VWDE, FSTL3, FHIP1A, CT45A6, LRRC63, OSBPL2, GRTP1, PFDN2, SDK2, AGTPBP1, CMKLR1, NLRC4, AFAP1, CLCN4, EIF4G1, CCDC40, AOC2, WDR83, PDZD4, CCAR2, CD46, NEK5, CHD5, PYROXD2, NID2, ASPNAT, S100A12, USP27X, CNIH1, NPTX1, FAIM, ITPRIPL2, ZNF19, THEM4, BBS12, JPH1, PRPF8, IAH1, SCN2A, MAP6D1, SELENOP, COL1A2, ZFR, NQO1, CEACAM6, HTATSF1, LDOC1, NAP1L3, BZW2, SERPINB10, IL2RA, TMED10, S100A13, ABHD17A, PTER, TMSB4X, IFT70A, KREMEN1, TMEM63B, DYNC2H1, ZNF584, PFN4, SYDE2, KLF12, C2orf92, RDH13, PKLR, ZNF283, SRD5A3, LDLRAD2, S100P, SALL2, ENKD1, SLC18A2, SNURF, HSP90AB1, EIF3B, OLR1, CD55, STAT5B, C5AR2, MAP1B, TMEM192, ABHD15, PABPC1L, PNPLA1, PLAGL2, MRNIP, PNMT, LPGAT1, AKT3, CEP83, GBP1, COPS4, LILRA5, CCDC107, PLBD1, AMACR, ZNF385C, CDC42BPA, HEMGN, INSC, RETREG2, TRAM1, NEK10, MLLT3, MAP3K8, ARHGAP22, REEP6, AGXT, GTPBP1, SNRK, DCUN1D3, IRS2, SIGLEC10, RBM45, SPATA20, RSBN1, GGTA1, XRN1, C3orf18, GUCY1A1, N4BP2L1, HOXB7, KLHDC9, CCDC136, ACTR6, PSMD3, EXOG, CFAP36, LRP1, MYOM1, CFAP263, ZFP92, MVB12A, TBC1D16, COL6A3, ADO, FPR1, KLF7, FBXO9, MAP4, MXD3, CEP70, HOXA2, LAMA4, C9orf40, MARCO, GOLGB1, S100A3, SLC34A1, MYO18B, CR1, DEGS2, ARMC9, ANKRD34B, IMP4, APP, PTGIS, PBX1, ATXN1, IPCEF1, DMPK, NUDT1, STK36, SNTB2, PRG3, LIPN, VIM, PIP5K1B, GNG11, ABCA13, TNC, SLC11A2, ALPL, RHOB, ARSD, FGF10, WDFY4, ALDH9A1, TRH, SUMF2, MLF1, GYG1, RPGRIP1L, MEAF6, ATP8A1, FAH, RASSF8, ITPR1, OTULINL, IMMP2L, IQCH, WNT7B, LRRC69, CAMK2B, UTP14A, MTSS1, CFAP251, PFKFB4, SLC16A10, LTBP2, PRRT4, TSPAN9, AOX1, ADAMTS3, CFD, AFMID, WNT2B, HIBCH, IFT43, PHYH, NAA40, MSANTD4, AMER1, DYNC2I1, CCDC68, NUBPL, PXN, LMLN, VCAM1, ARHGAP39, SLC20A2, WLS, DOCK3, NOL6, NAA35, LIMK2, GYPC, TRIM16, PDE4B, STON2, CRISPLD2, CACNA1F, SPATA12, ELAC2, TFF3, LRRC26, PPP2R5A, EFCAB5, CAPN5, PITPNA, MAN1A2, ADK, TUBA4A, KCNA3, NOPCHAP1, SENP2, EIF2S3, KANK3, PIH1D2, GOLGA8J, GOLGA8H, SCARB2, LRFN4, DLG4, OLFML3, MDH2, AMPD3, LYSMD4, EMC6, XPNPEP2, MTIF2, NPL, PARD3, SNX16, CNTN1, SLC37A3, GPR84, MYCT1, NHSL3, RNF220, MMP15, SLC9B1, USP40, PIK3C3, ESYT3, NMT2, CIMIP2B, PIF1, MAPT, HOXB5, IFT81, ACTA2, TTLL9, P2RY13, RBM8A, SEMA4B, ITGA8, CCL1, MMP19, TP53BP1, POLD2, OLFM4, STOML3, RHPN1, NFE2L1, CYB5A, FGFR1, BBS9, CD3D, ADISSP, TBPL1, RAD50, TSPAN18, ABL2, CLEC3B, CCDC74A, LILRA2, UNC80, ESM1, RPS6KA6, MREG, SESN3, AKT1, TSLIG3A, NFIA, ANKRD13A, MFSD11, ZNF703, ABTB1, RORB, ARHGEF33, SDC3, PIK3R6, CLIP2, ITPRIP, LRRC27, TMEM25, COL4A5, GNL3, GCA, METTL8, OCLN, HOXB8, PLPP4, WDR33, WDR46, SND1, SLA, FCGR3A, AGAP1, TTN, TNFRSF4, DUSP16, IGF1R, SEL1L3, RETN, SFRP4, PCBP3, NCOA2, IL3RA, TPD52L1, FUZ, ADCY1, LYRM2, LPP, NPM2, DNAJC10, CPNE8, NELFCD, DENND6B, MDGA1, STON1, STAP2, SEMA3A, VSIG4, PTPN9, AEBP1, EXPH5, HDLBP, NFIX, MUC4, CCDC88A, ZNF721, TMEM8B, RASGRF1, PHC1, SORL1, CYP4F3, PBRM1, CYP19A1, POLR2H, TNS2, FAM221B, CPLANE1, YWHAH, KATNIP, TSSC4, NCKAP1, TOM1L1, GOLGA8O, PEX26, RASGRP3, IL12A, CHST15, LYRM1, CCDC24, AVEN, TCN1, DUSP3, PRMT1, C1QBP, MCEMP1, RUNX1, PIWIL3, THBD, RASD1, CFAP126, XKR8, SNAP47, CAMK2D, RAB27A, CTXN1, RUFY3, DRC9, MTF1, SMAD7, TMC6, LYVE1, WASF3, CLEC2L, TYW1, GPRASP1, MAML2, TAGAP, S1PR3, HP, MYO10, MAST3, MRPL39, NEDD4L, HSD17B7, ASAP1, IMMT, FCRL1, JUNB, IQSEC1, TBC1D10C, POFUT3, NR1I2, HOXA6, C16orf86, RPAP2, COQ4, CDA, USP54, ACOT7, TNS3, TSPAN14, FRAS1, SCML4, SPINK2, AFF1, PCOLCE2, NPHP1, IDH1, DYNC1H1, TTLL7, BTBD3, USP43, FHL2, CKM, FAM227A, PRKACB, CD226, SEMA6A, PFKP, TMEM150A, BCL2L15, C5AR1, CXADR, PTPRM, C3orf80, SLITRK5, CEACAM1, GADD45G, CLEC4D, TOP1MT, M1AP, SLC25A37, GOLGA8R, IFT74, NUAK2, POMGNT1, NAALADL2, RAB19, MORN4, CD177, ECM1, YWHAG, PCGF5, RAB43, FLT1, GCNT4, TEC, ST8SIA1, AOC3, CBX7, PTRH1, WBP2, CACNA1H, ULBP3, LGMN, ADAM9, NT5E, B4GALNT4, NOB1, FBXO41, SH3TC2, TSNAXIP1, PRSS33, PLAT, AP1S1, VWA1, GNG2, HIVEP3, AIFM1, C1orf21, PROC, PRPH, STK17A, C1QC, BPI, DOK3, SLC49A4, MRPL4, NEK8, SAMSN1, HOXA10, FAM178B, SLC9A9, ZNF57, ASAP3, MAPKBP1, CRYBG3, STAB2, HOXA4, SBNO2, CACNA2D2, ZNF334, DCTD, TCF7L2, SIRPB1, TMSB10, CHIT1, BBS5, TACSTD2, ADGRB1, GSS, HPR, CAMP, MBOAT7, ZNF648, TESK2, GMDS, NRG1, NIFK, ATP2C2, WDR35, SIK3, C19orf38, TRIM45, TCP11, MGAM, ORAI1, RAB4A, TCEAL8, CEACAM4, CLEC4E, DIDO1, ZBTB3, TNFRSF10C, TNFRSF11B, CMTM2, RAPGEF6, MTCL1, ZFP36L1, MGAT4A, DALRD3, CSTPP1, MAP10, ST7, TASOR2, ARL6IP5, RBM28, LRIG1, C1QB, EXTL2, GPR146, PIK3CD, ARHGAP29, IFT80, CKAP4, KIF5A, BEND6, TRIM65, TNFRSF14, AASS, MORN1, KCNJ15, CCT6A, CCDC6, FRMD6, KRTCAP2, ARAP2, MAMDC2, DLX4, LRRC7, ZSCAN20, S100A8, NT5C, DYNC2LI1, ITPA, PKP2, TMEM67, CCDC93, HEATR6, RBP7, CYGB, PBX3, USP44, N4BP1, MYRF, TENT4A, MEF2A, FBXL2, PTGER2, SIGLEC5, CACNA2D4, SMAGP, C19orf12, MAP3K3, ARL1, IGSF10, BCL6, CFAP58, XKR6, FCGRT, PARP1, DENND2C, NUCLEOLIN, CORO2A, TRAK2, HUWE1, LMTK1, SMC4, CCDC102A, GRPEL1, STAC3, TFB2M, MAP1A, NKX2-3, ARSG, HIGD2A, NUDT6, AP3M1, CD48, F5, SLC22A17, YWHAE, CLSTN3, GOLGA8M, ARL2BP, PECR, NMB, TIMD4, AGK, TRAPPC6A, GLUD1, CFAP97, ENAH, FAM86B2, LRRN1, PJA1, IDI1, CD14, PDGFD, KCNG2, SUSD3, TXK, CTNNAL1, B4GALNT3, HSD17B10, RTL6, CATSPER3, PTGES2, ANKRD28, LAMTOR2, EGLN1, ST8SIA6, CCDC74B, RNF112, GLUD2, HMGXB3, ENPP2, INTS14, KCNC4, STX11, LEF1, SLC51A, NDUFA10, WDR54, AIMP2, UBE2C, ATP6V1C1, SLC19A2, GTPBP2, PLEKHA6, PREX1, ZNF195, GAS2, NME7, DIPK2A, ITGA1, KLHL9, CEP164, SPATA31C2, PHETA1, YBEY, METTL2B, TMEM53, ATP10A, TCTN1, ALOX15, MSI2, ATG9A, ITGB4, DNAH12, ABHD5, TOMM70, CEACAM8, SOCS3, SLC27A5, ERI1, FGD5, TSPAN7, TRPM6, POLR2A, MRPS30, PRKD3, PLEKHA7, ADAM28, CDKN2D, PAG1, FBLN5, BMX, SRRM2, CTH, MDFI, STXBP4, ADGRG1, SIGLEC6, ERLN, FGFRL1, ARHGAP24, ARTN, HOXB2, TOMM34, ADHFE1, CNN2, TCF15, TNXB, CLNS1A, TTC12, COL17A1, TRIB2, FRZB, IL18RAP, GPATCH2, SMIM15, FLT4, CCER2, OTUD1, SLC41A1, MGP, TTC39A, ARG1, SCD5, EPPK1, ERAL1, SLC7A6, UBE2QL1, P2RX6, MOK, DDX31, BLTP2, BLVRA, ADRB1, HNRNPLL, XPC, RAD23B, SMCO2, GOLGA8T, EVC2, CIBAR1, CACNA1I, VARS1, TIMCC, WNT5B, PIK3C2B, IRX3, TADA2B, RCN1, CTHRC1, MAGED1, ENDOD1, ABI2, FTO, TC2N, SDAD1, GRK5, CT45A3, TNRC6C, DDIT4L, TBC1D4, DYNAP, DAPL1, TMEM231, TFB1M, CLN5, CEBPD, TOGARAM2, SETD4, MYEF2, QPRT, WNT9A, LILRB3, MRPL9, TCTN3, E2F2, XPR1, RBSN, CD276, ACTG1, PCBD1, CFAP44, CYP1B1, TNIK, PGBD4, ZDBF2, FIBP, TTC5, NVL, UBFD1, SLC22A4, EMC10, MTMR6, SYNE1, C5orf63, ATOH8, ABCB6, STOML2, LPXN, FAM110A, DNAH3, PTGFRN, SPTLC3, IL6, EFNA4, PCMT1, ASB13, BGN, LRRC56, ZFP41, PWP1, GOLGA8K, HOXB6, FCAR, GRAP2, MBOAT1, RAB3IL1, ADIPOR1, IFT20, SPCS1, PEX11G, PAQR9, DNAJC18, BRD3OS, LNX1, TMEM232, AUP1, PGAP4, PUM3, JAK3, IFT54, PPFIA1, NBL1, FOXO1, KITLG, BCAR1, AFF2, FBXO5, MMP27, FAHD2B, SURF2, ECH1, DDX52, TUFM, NCSTN, RABEP2, SCARB1, PBX2, STOM, PACRGL, NOP14, ANKH, LILRA3, HOXB3, RAB38, SMIM17, MPDZ, GNPTAB, TIAM1, NUDC, SPRED1, RABL2B, ZSWIM1, LRRC25, SH2D4B, SV2B, SLC11A1, RAB33A, CYBB, SSB, SLCO4C1, GDF10, EVC, MEGF9, LGALS1, CA4, AREL1, WDR86, DNAL1, MTA3, UTP3, ANTXRL, LAMB1, LSR, SLAMF7, EPHA4, THSD7A, RBM27, CSGALNACT1, ITGAE, FCHO2, ECE1, SPRY1, SPTBN2, SCFD2, KRT13, LAMC1, KLC2, APOL4, DGAT2, ELOVL5, PKD1L3, WIPF3, SKIL, FPR2, APBB1, LRRC4, ZNF358, MICB, CD1B, TMEM43, IMPACT, LTF, ABHD14A, GRID1, ADAMTSL2, TRIM46, PCSK4, POLN, FBF1, HARS1, PNPLA7, IRX5, SLC47A1, RARB, ZSWIM8, LILRA6, RGS6, ANKRD22, DEFA4, PRDM5, WDR19, CCT3, USP48, CXorf38, CRYBG2, FLT3, GPR4, VSTM4, PES1, ZNF22, MCTP2, PLAG1, INSL3, TTC19, ZC3HC1, ATP5F1C, MORN2, NECAB1, IQCK, QRFP, HK3, SGPP1, ANXA3, EIF3J, NCBP2, FLACC1, RYR3, ZMYND12, ABCD3, LCT, FAT4, CEACAM3, RNF2, FHIP2B, RPS6KA2, CDX2, LGR6, GRIN3A, MPZL1, RRBP1, MEIS1, SLC46A3, PTGFR, KARS1, PRMT7, SMKR1, ZC3HAV1L, NRP1, MS4A2, S100A1, SEC14L2, MAOB, XCL1, ERGIC1, DDX1, GPR155, PTGES3, CERK, NRG4, CCN2, OR14L1, STK24, RXYLT1, DMWD, NYNRIN, URI1, CHCT1, CIROZ, MDH1B, B3GALNT2, SOS2, RETSAT, ERCC2, CFAP157, KIF3A, HDAC11, DLGAP3, SKIDA1, CLDN9, MYO1B, RGL4, MACC1, HPGD, CYSLTR2, DZANK1, MRPS21, POU6F1, WDR73, TBC1D25, NKG7, SOCS2, ROBO1, OSBPL6, ZNF143, MISFA, FANK1, CCDC97, ANKRD16, SLC22A23, EIF2AK4, FSD1L, ITPR2, KAT2B, MXD1, SUCO, MFAP3L, CDHR2, CLCF1, LCA5L, HECTD2, BBS1, TUBB6, PITPNC1, URAD, PLSCR4, PHLDB1, SFXN4, SGPL1, PEBP1, NIPAL2, C16orf46, NPM3, NEO1, DPP7, PIMREG, ASAH2B, HOXA3, TMEM65, PIGS, APOOL, SDR42E1, RHOU, TIGD6, SLC39A6, PLEKHG3, CABIN1, ZDHHC2, GPR65, REN, CCNY, PPIL6, LRFN1, EFHC1, GLMN, A2M, NTN4, RNF182, PIEZO2, ATP1B1, PLOD2, SHLD2, CHSY1, SACK1F, UBE2F, PSMD8, G6PC3, ADCY2, C4A, MGST2, ARHGAP19, RIOX2, EPB41L4A, AMN, MAPK12, RASGRP1, FAM124A, FANCF, GJB6, SACK1G, ZNF500, TMEM242, ARAP3, NEK11, PDK2, ECPAS, POLR1F, PLCL2, KRT18, TMEM9, TTLL10, BCAT2, PAM, MRPS35, EIF3I, PYGB, PROX2, DPF3, DDN, CHRNB4, MTMR3, ACVR1, C7orf57, NHSL1, RILPL1, UGCG, APOBEC3A, LRTM3, KLF5, CLEC5A, IL40, AP1M2, ACACA, SLPI, SMPDL3A, ZNF704, ADAMTS14, ZSCAN9, KCNK5, TMEM14A, FBXO2, HOXA5, PRRC1, SYNM, KRT1, GRK3, ESYT2, PCDHB5, KIRREL1, CR1L, DBI, BBS2, LOXL3, DNAI7, CTTN, VSTM1, MCU, CLEC1A, GOLGA8N, FCN1, C1orf216, RCN3, TERF2, G0S2, LRRC75A, RAMP1, DYNLT1, BMP1, ACLY, MAGIX, PPEF1, CD40LG, FAM81B, PRPF40B, MAPK13, C4orf36, LRP6, PDGFB, DYNLT5, LRRC17, BRICD5, TYRO3, ICA1L, EXOC4, PIGM, FTCDNL1, SPATA18, GLT1D1, SHISAL2A, MMP9, PARL, ADAM32, TAS1R3, IL6ST, IKZF2, FLCN, NRGN, ZNF629, ANKRD31, TNFRSF18, E2F5, SETD6, TMEM178A, DFFA, SETBP1, MRPL41, FAM8A1, PRICKLE4, REEP2, KIAA1671, LDB2, FADS3, DTX4, AQP9, DAPK2, PIAS3, GOLGA8Q, MBOAT4, AAGAB, CTTNBP2, MATR3, CTSC, SLC29A3, HTRA4, TRIM15, TZMP1, KIF1B, SERTM2, MICOS13, SDSL, TFPT, GIPC2, PADI4, MSR1, KDR, FMNL3, MTHFS, SCARA3, TMEM38A, PLPPR3, MAMSTR, SARDH, LTBP4, FNBP1, HOXA9, DHRS3, ITGA11, TNFAIP6, DRC4, CCAR1, CD80, TSPAN3, PXYLP1, IL1RAP, TADA3, HOXB4, GPR55, PPHLN1, PGLYRP1, GOLGA8S, ADGRE3, LIMK1, CAPN11, TRIT1, SCHIP1, HEATR5B, GOLGA8A, LRGUK, RBX1, EIF3A, ATP1B2, S100A9, PARD3B, HAAO, KRABD2, BIK, CAPRIN1, GPR160, IVD, LPIN1, NQO2, TMEM205, PDCD2L, ADPRH, STX3, SLC16A6, IVNS1ABP, PNPLA4, STING1, LRRC23, IFT140, KAT2A, PRICKLE1, QPCT, APLF, VDAC1, ST6GALNAC3, PPFIBP1, FAM185A, NKAPD1, ZDHHC1, AGTRAP, G3BP1, TNN, GJA1, VXN, PTBP3, TAL1, ST3GAL4, MMP8, BTNL8, CUBN, PTGDR, WNT6, ZBED8, FAM47E, RPS6KC1, NFASC, CFH, MCCC2, PLIN1, TAGLN2, AHNAK, PLEKHG1, PEX11A, GLP1R, EPOR, TTLL1, COL11A2, CCDC170, COMMD7, TBC1D9B, SYNE2, MMP2, MMP25, SYCP3, CIAO1, DLG5, CD58, IFT88, TIMM17B, NIBAN1, CREB3L2, SPATA24, AQP3, ADGRG5, MCCC1, PITRM1, IL10RA, HOXA13, TAOK3, KIF21A, EWSR1, PTPRB, ACKR1, SLC10A3, FER1L6, SRSF8, LRRK2, GATA3, P4HTM, ZNF713, ZNF707, SLAIN1, BEX5, STIM1, THBS4, DTX1, SELENOK, RFTN1, MYORG, TDRD9, DUSP18, TP53I13, HINT2, SLC44A2, AGBL2, IDS, PTK2, SLCO2B1, CPNE4, UNC5B, GOLGA8B, PSMG3, PEAR1, CDC42EP4, FAM171A1, RIBC1, SEPHS2, VASP, CD99, TGFBI, GUF1, FOLR3, CARD9, TSEN2, WDR93, TIMP3, PTCD2, EEF2K

Column: DataSheet_1.xlsx-Table_S3-GeneDifEx-Inv_16-Column1
Caption: that share the genotype of the selected biomarkers. Using Mixed integer Linear Programing (MILP)(see **Supplementary Methods**)  Click here for additional data file
Genes (1545): ATP23, CLEC10A, INPP5J, CERS4, AR, ARL5C, CD9, TPSAB1, CHST12, RAB3GAP2, ARL5A, CDC42BPG, NXF3, PRTFDC1, CASS4, MUC12, RIMKLB, CCDC183, EPB41L5, EPN3, ALS2CL, SULF2, GPLD1, CD59, KAT5, KLHL35, SLC2A4, NATD1, CUX2, SH3GLB2, DYNC2H1, RGS3, EXPH5, ELOVL7, SFTPB, CYLD, RSPH1, CEACAM19, MRPL49, HRH1, NTRK1, SNTA1, TMSB15B, CTCF, EVA1C, FSTL1, LRRN1, PACSIN1, ZSWIM6, SEMA3C, ARHGEF5, TTF1, CD1A, MYCT1, SLC46A3, TCP11L1, PSD4, SNX32, TSPAN7, COLEC12, ASB8, SCIMP, MTHFD1L, ABCA10, ACKR3, SMS, NTMT1, CDC37, XYLT1, LAT2, CFI, TESC, MRPS6, DEXI, SPINT2, SLC7A7, TPPP, CCL23, GSE1, PPL, TNS4, PTMA, NKG7, VLDLR, YY1, USP13, SLC35E4, CDH5, RBFOX2, TSPAN10, MBNL2, UBE2E2, IDH3A, KLF2, CHCHD6, SEC11C, PRXL2A, CASKIN2, EFHC2, ZNF165, ANKH, CCDC82, MN1, ZHX2, ITGA11, SLC8A3, SOX15, PCDHGC3, NRG4, GAS2L1, ADGRD1, ZNF703, ALPK1, TRAPPC2, PAXX, TINAGL1, EPHB2, NDRG2, CLEC4F, PSD3, NISCH, DDX6, PELI2, CCNY, IGFBP4, ARTN, CACNA1H, FAHD2B, IMPG2, PYGB, MACROD2, ODAD2, RHOBTB1, PRKX, AP1B1, LSAMP, LRATD2, HDC, PDP2, ATP6V1C2, TNRC6C, RASL10A, BDNF, GRID1, SEMA4F, EMP1, NFIA, ECE1, ELL2, BMAL2, AGXT, RNF207, KANK3, TMEM217, PAQR5, OGG1, NAV1, ENO3, ARHGEF26, FAAP20, ADD2, PRR7, PCSK6, BIN1, LCN8, CCDC106, MAML2, BATF3, PPP1R13L, CLGN, MGP, SARDH, CRY1, RTL8B, FRMD4A, UNC5C, FPGT-TNNI3K, PLCG2, DBI, CDK18, TRIM3, NIPAL3, LRRC43, ABO, SFMBT1, MTM1, RCHY1, SLC45A4, AIF1L, HAGHL, KHNYN, GOLGA8M, NT5DC2, NR5A2, RALGPS2, VDAC1, RCOR3, PHKA1, SPRY2, JMY, HS3ST1, WFS1, LTBP1, ZG16B, PODXL2, ENPP4, COL6A5, SLAMF6, LRP4, HAS3, SRL, SRRD, SARM1, TRIB2, PIM1, TPK1, MFSD12, HLA-DQB2, BCAM, SGSM3, RNASE1, PTGIR, PRNP, PRSS27, DNAJC4, BTBD2, NCOA3, ST3GAL4, PPP1R12B, FN1, EPAS1, OAF, SCN4A, SOSTDC1, PLA2G12A, SGSM1, INPP5A, STK10, ALOX15, CD52, NHERF2, NIBAN2, ANKRD27, EXOC6B, HINT3, CA1, SPRY4, NDST3, PNLDC1, TKTL2, ZDHHC11, RRAS2, PTRHD1, IRS1, PRG3, NOL4L, GPR146, FAM89A, CDC42BPA, LIN7A, SLC31A2, CLASP1, PGF, TBCD, EIF5A2, SLC27A6, PRX, CDK9, COL8A2, PLXNC1, IGDCC4, RSPO2, ABHD1, STXBP1, GOLGA8R, SLC44A1, RNF24, STX1B, MEGF10, ABCA2, USP45, SLC2A10, ATP7B, ADCY1, TRIM72, SMAGP, XK, TBC1D10C, ITPRID2, GSDME, TVP23C, DTX3, KRT80, TIGD4, USP43, PCNX2, ACSM3, OLFM1, NSUN7, COL5A1, KIAA1549, TOP6BL, PARP3, AADAT, FOXD4L1, IL7, PRMT2IP, OLFML3, EFNA4, ACBD4, KDM5A, PPP1R12A, PRR33, CIBAR1, SKAP1, TNFSF8, SLCO2A1, HYAL2, CIAO3, PIP5K1C, INSRR, HNRNPUL2, SMPDL3B, CAT, MISO1, LEPR, UBXN2B, ATP8B1, PPFIA3, PMP22, SETD4, MTSS1, AXL, NT5E, PDZD8, MTCL1, RIMKLA, SH3BGR, B3GALT1, BGLAP, MARCHF9, RASGEF1B, CYP20A1, CNTROB, PIK3C3, DMD, NAALADL2, SH3PXD2B, RNF167, MSTN, ACVRL1, NT5DC3, CYB5R3, NMNAT3, HPSE, SLC12A5, LTB4R, ITM2A, B4GALT2, FAM110B, GALNT12, SRPK2, STARD8, GBP4, PAM, SYCE1, GPR12, FCGR2C, ADAMTS15, LY6E, PDE5A, MPP2, GALR2, D2HGDH, ICA1, CCDC66, CRTC1, CCS, SOX8, SIMC1, SERP2, PPM1J, FUT7, SYTL4, CD82, NPRL2, SLC16A9, GLRX3, DMC1, PIP4K2C, IQGAP1, SOX6, PTPRH, TMPRSS13, KLC4, ATG101, LCN6, KRT16, TRIM47, ASCL2, KANK2, ASCC1, C1orf198, SIGLEC16, RUFY1, STARD13, BEND4, MEST, ARHGEF10L, TMEM14A, SAMD4A, KIF17, NAA40, HMGA1, PPM1H, KLHL25, HSPA12B, EPN2, STON1, PRXL2C, MAN1B1, TMED5, IKZF1, RBPMS, AMY2B, FGFR2, SLC18A2, MAP2K1, TRPC1, GPBAR1, ADGRB1, GAB3, ZYX, PRDX2, FUOM, CDHR5, LHPP, MED12L, SANBR, DEGS2, RANBP10, FUZ, PLK3, ACAP1, RRP12, FBN1, RAB39B, DAGLA, CLEC14A, DCPS, NXPE3, ZNF354A, COL5A2, CAPN2, SLC25A23, TEKTIP1, USP49, HVCN1, TLCD4, ZNF385D, HHLA2, LCN12, PLCB4, CTSF, ZNF205, ZSCAN23, ROBO3, NMT2, BCL2L1, ADORA3, KALRN, SPTB, RPS6KA2, GIT1, PPP1R3G, PFKM, ZNF354C, NGEF, REEP6, L3MBTL1, CDK5RAP2, SCD5, DDAH1, MT1F, P3H3, TMEM184B, SLC22A15, CLDND2, BCL6B, GCLM, EMILIN1, SGK1, ST18, SERPINF1, ACACB, ZNF138, RMDN2, CCDC180, USP20, CCDC8, UGGT2, CGREF1, MSLN, USP27X, PWP2, MAP10, DOK7, CDKN2AIP, MORC1, MAPK10, MMP15, NLRP3, LYPD3, HOXA6, TTC8, NBPF1, ZNF704, MST1, ANPEP, SLC25A38, CSPG4, ANKEF1, SLC10A3, AMIGO2, TMEM51, SLC40A1, DRC4, COL4A2, FLYWCH2, LPAR1, CFH, SCN11A, TP73, HAVCR2, SRGAP1, UNC13B, RAB9B, INPP4B, SUOX, CDKL5, GOLGA8N, CTIF, RP1L1, PDE2A, PLEKHG6, PRKCZ, TM4SF1, LRRC56, PGM1, ECM1, SLC29A2, SEPHS2, SCN9A, CARD19, CFAP157, METRN, MSRB2, EDIL3, AOX1, EXT1, CLDN19, TLE3, TRAF4, NUBP1, ZDHHC1, LYPD2, PRAG1, ABCA5, KCNIP3, RPS6KA1, PTPRN2, RXFP1, MEF2D, SLITRK4, CORO2B, TCEANC, CTHRC1, PLA2G2D, SLC25A27, PGRMC2, GNG2, TRIM9, SLC2A12, F12, NCBP3, CIMIP2B, GKAP1, MPV17L, GOLGA8Q, TBC1D22B, AGAP3, ABR, KDM2B, WDFY3, HOXA7, CELSR2, ZBTB24, FGFR1, TBC1D3C, NCKIPSD, SLC52A3, ARHGEF28, BLVRA, SFMBT2, SH3BGRL3, BEGAIN, CCDC78, LDAF1, DDR1, ANXA5, MYO1A, SRGAP2, EPHB4, TRH, VRK3, HBD, PRDM16, ZNF608, PURA, ETV2, S100A16, NR6A1, BRMS1L, ENHO, ZNF554, ARHGAP6, PRPS1, ADAM11, CCDC112, ZNF358, S1PR1, MECP2, DPP7, LNPK, GALNT14, SYN1, TICAM1, CCDC120, TRIM71, ADORA1, MARCO, CATSPER1, FXYD1, SGCB, EVI5L, COX10, AP5M1, MRC1, LRRC8A, SCN8A, MS4A6E, C6orf132, MOV10, STKLD1, GOLGA8H, TAF1, RAPH1, EXOC3L1, APBA1, NCAM1, RAB43, GOLGA8J, ZNF319, PITPNB, GALK2, ZNF678, HTRA3, HBA2, MGLL, DNAJC12, SSC5D, DIAPH1, MSN, KCNC4, FLT4, PEA15, CHLSN, MPP7, INMT, SHANK1, RNF215, ROBO4, TFAP2E, NID1, ANAPC2, AHR, FMO4, GLP1R, CYP51A1, MAPK8IP2, LAMB2, ZNF334, CD1B, HIPK4, CCNDBP1, FGFR4, FAM120B, ICAM4, SLC25A45, TBX18, AGAP1, TTLL7, ZNF429, SLC12A3, SNX20, RBP7, PDZD7, HHAT, PUS7L, TPPP3, GPR83, KDM4A, C20orf203, TERF2IP, RHAG, NR4A1, SGK2, MAGEH1, HEYL, POMGNT2, SPG7, TGFB1I1, RGS11, MYCBPAP, NUDT5, TBC1D8B, ALDH1A1, LCA5L, ALOX12B, ERCC5, FAM171A1, MMP14, ATG4D, RFXAP, ZDHHC13, CFAP20DC, PRELID2, TSPAN32, MPHOSPH9, KCNK13, GOLGA8K, FZD1, MAB21L3, KLRG2, XPNPEP2, GJA1, MYBPH, KIF26B, TNFRSF11A, SNAP47, MARCHF3, PHF7, ADCY4, SPRED1, ABCA3, ERMARD, EPB41L2, KLF4, MME, TPSG1, CHRNB1, CFAP263, METTL17, EMID1, FGD3, CPT1B, IRF4, SPPL2B, C1R, SLC4A1, CACNB4, SIRT4, CYP7B1, DOK4, DCBLD1, CD83, SPATC1, MTRFR, LRRC49, CFP, LAMB3, BEX3, SCAPER, APLN, HOXA3, ADARB1, CMKLR1, DLGAP3, C11orf24, L1CAM, KIRREL1, BEX1, SEL1L3, DNAH6, ARHGAP18, UCN, CA2, ANXA8L1, PPCDC, JHY, BAG2, SPIRE1, WDR35, ZBTB48, MAGED4B, HFE, CHIC1, AK5, ZDHHC11B, LTK, LILRB1, ME1, OTUD7B, CLIP3, MID1, CROCC, ABCA7, SLC2A4RG, RFLNA, JAM2, FN3K, RASA3, RASGRP2, PCOLCE2, COL4A5, RYR3, AGT, MARCHF1, RALGPS1, PELO, SPHK1, SYTL1, WFDC1, ANAPC16, RABAC1, PROS1, NFKBIL1, ADAM22, GPC1, PDGFD, AFAP1L1, HGSNAT, NBPF3, LGR4, PRRT3, ARC, NRP2, OR2A7, ERP44, MEGF6, LRP6, PINK1, TMEM231, GYG2, ADGRV1, TOB1, ARHGAP33, TAF8, SNAI1, POLR2A, CFAP70, PTPRM, PKD1L3, HOXA9, VAV2, EGR4, PNOC, TTC23, SESTD1, NACC2, ATP1B3, PRICKLE4, LOXL3, CKB, CLOCK, VPS8, NAGA, PFKP, GPC6, CATIP, RAB23, AIFM2, ZNF843, UCK1, TIPE3, ZNF652, PTPN4, ACE, XIRP1, AXIN1, FOXO6, ZFP36, ZNF683, WDR17, CLK4, MSR1, FBLN2, CDADC1, FFAR4, BMPR2, SLC2A3, ATP2A1, RHOB, PHTF2, PGPEP1, NYNRIN, ETFB, PCSK5, LHFPL2, SC5D, BEND6, FAM234A, BRAT1, RAB3IL1, NLRP1, TJP2, MSANTD3, HPCAL1, GIPC3, ARHGEF35, ZNF273, PHYHD1, LRRC59, SHD, RHBDF1, ATP2B4, MT-ND5, GOLGA8O, H4C6, COL18A1, PADI3, EVPL, KLHL27, SIGLEC1, TTC38, NHSL3, PRUNE1, PRKAG2, PCSK4, PVR, IQSEC2, RPS6KL1, ITGB5, RANBP17, PPP2R3A, CD68, SLC4A4, CNNM2, ITGA5, TMEM38B, IZUMO1, RAB3D, LINGO3, CD81, SORBS3, KCTD11, AQP11, CCNB3, PIK3R3, PLSCR4, SLC9A3, AP3B1, ZNF117, ANKS6, KPTN, SRGAP3, GAS1, SLC9C1, RPH3AL, CYFIP2, ZGLP1, PLA2G1B, PDK3, ZNF510, ITGB3, CNNM1, YPEL1, TRAF7, HSD17B14, KLHL3, PRKAR2B, TSNARE1, PRPF40B, CALU, CHD3, VWDE, TES, ITGB7, SELENBP1, DNMT3B, LRIT3, BCAT1, STAP2, RARRES2, PAPSS2, PLCH1, VEGFC, VSIG10L, HDAC6, CLEC1A, ATP1A3, ZFYVE21, AP2A2, TMEM9, NMRAL1, ITGB4, DUSP6, IDNK, DHX57, BRSK1, EXOC3L2, WDR82, GYPB, MATCAP1, F13A1, SLAIN1, C8G, SLC15A2, MAP3K21, ADCY2, FAM241A, KRI1, ASRGL1, POLN, CCDC68, THEM4, CD1C, TMEM266, PNPLA7, ABI2, PLCL1, SYNE1, TRO, CMTM4, FBXO44, LRP1, BAIAP3, CSF3, SNRNP200, PTPN22, TIPE1, SPP1, KHDC1, ANXA8, LIPT2, PTPN14, NOS1AP, STRC, EPS8L2, PDGFB, IRF5, EXOSC4, LCN10, EGR2, SELP, PIGR, OAS3, SLC38A1, SPARC, ZNF444, THUMPD3, LRSAM1, GOLGA8B, PARP16, DOK2, CCNL2, MOB3B, ABHD14A, SSC4D, GOLGA8S, CDR2L, CRPPA, MBD4, CCDC102A, RTN4R, POU2F2, CD300E, CDC123, HBQ1, ZNF793, VPS26B, COL6A6, MVB12B, GRIP1, C9orf43, MAGED4, CPNE8, TEAD4, PHYKPL, C6orf163, SPATA6, SLITRK5, ZNF517, SCN1B, TM7SF2, PCYT1B, FTCD, JAKMIP2, TIMP1, ZC2HC1A, HBB, DPYSL3, FAM114A1, COL23A1, SERPINB9, ADCY7, TMIE, C11orf21, TNFSF15, SIGLEC11, GPAT4, S1PR3, DHRS3, TENT5C, GPHN, IFITM2, HNRNPCL1, RNF10, C10orf105, TGFBI, ENTPD6, TSPAN9, STK24, RNF208, JAG2, PCBP4, MMP28, RNF43, PTGFRN, CYGB, CTSS, CACHD1, CAPN11, TRIM32, RCAN1, HBA1, DEPDC7, BBS2, CETP, HOXA10, VSIG4, ARHGAP12, ZFYVE9, CMTM8, AMN1, EPS8L1, STK33, NOXA1, TLNRD1, RAB3IP, KLC2, AP4B1, INTU, SCML1, SMAD6, HS3ST3B1, BTBD19, MACROH2A2, TAMALIN, IRX1, RAB40B, RIPK3, FOLH1, COLGALT2, CEP295, GABRD, TANC2, BCAR3, MCF2, CPAMD8, MYH11, SLC44A3, TMEM221, TCEAL9, OR52N4, MMP17, TECTA, TUBB1, SERPINE1, CEL, PROCR, NPR2, ARID1B, TBC1D22A, PCK2, TMEM268, CLDN12, VEPH1, E4F1, C19orf18, SLC27A3, RECK, FRS3, SLC37A1, SPIB, RAMP3, ADGRG6, ABI3BP, HTT, CDCA7, SLC4A7, ADAM12, DUSP15, GLCCI1, NKIRAS2, POC5, CYP4F11, LRRC8B, PXDC1, CHRNE, CENPB, LNX2, PARD6G, FAM53B, OAS2, FAM229B, SLC25A24, BCL9, CAPRIN2, TMEM63C, NTHL1, RHOV, ARMH1, ASPRV1, PACS2, RHBDL3, CD86, TOM1L1, ZNF879, DLEU7, CLIP2, IL13, GOLGA8T, DNAJC6, SLC37A2, RMND5B, CA3, KLF16, CTF1, EVL, C1QTNF2, SLC8B1, FCER2, MINAR1, COMMD4, MYH15, PLS1, POMT1, GATA3, RPL39L, NRP1, EHD2, PLCB3, KCNJ5, FABP3, TMEM135, AKAP19, ALDH7A1, MTMR8, HGF, DYNAP, DDIT4L, CD1E, LVRN, ADAMTS13, TANC1, HSD3B7, CAMSAP2, ANKRD18B, MUC4, PRR29, THAP10, SLC75A1, SCNN1D, RPA4, DOCK4, PKN3, ABCB9, DMGDH, KIAA1328, MTFP1, COBLL1, CYP2E1, FUT1, ZNF107, TPBG, NUDT14, LAMC1, STXBP6, ASB6, P3H4, SALL4, KRT17, ITGA9, RASGRP3, DKK2, FLNC, F2RL3, ALAD, CYP46A1, RAP2B, NEFH, PIGG, CLEC7A, DYNC1LI1, DNM1, BAD, COL28A1, TDRD9, PNMA3, UBXN11, NTPCR, SLC13A3, CAPN5, TTLL9, ATP8B3, REEP5, SLC4A3, LRRC36, PLCD3, MAP3K10, RNF150, IL10RA, MEF2A, PPARA, PLEKHG5, UPF3A, TLR7, TRPV3, ICAM5, HS3ST3A1, CRIP2, SLCO5A1, TSSK6, CAPN7, KCNA5, GPX7, LGALS2, FCRLB, GRAMD1B, USP48, ENPP3, EFNB2, VPS13A, FGD6, PODXL, TTPAL, TSPAN5, GFRA3, SEMA3A, HOMER2, CLEC16A, ABHD4, CUL1, FHDC1, ACP6, ZFP36L1, MMP7, CCND3, PARP12, ATP6AP1, ADGRG1, AIG1, PLXNB2, CAVIN2, SACK1F, CBFB, FOXO1, NBEAL2, CSF1R, VWA5A, POGZ, AIRE, TPD52, GNG11, TMEM117, HOXA4, TMEM150C, BRPF1, RTL8C, ASTN2, HBE1, OAS1, CD14, DNAH10, SLC6A16, DPF1, MSI2, CFAP53, SATB2, MYRF, PRR15, MBP, PARD6B, RELL2, KIF13B, NRROS, MYL4, HLA-DMB, SEC22C, KLF5, TMEM52B, NKX2-3, ZBTB44, TMPRSS9, CLCC1, RAB6B, TMEM185B, CYP2S1, PTH1R, SLC39A9, SPTBN5, VASN, BMAL1, UBTD2, RIPOR3, RAB3C, ATP13A2, RUNX3, SEMA4B, TMEM205, KDM4C, CD209, NRBP2, NPTX2, NMUR1, MANEAL, DUSP5, HSH2D, CAVIN1, OSBP2, MTMR11, DSE, TP53RK, PLEKHG2, ZNF431, PIEZO2, KDELR2, UNC80, HBG2, LUZP1, PIAS3, HPGDS, WHRN, HOXA2, TCP10L, WBP1, KRT18, C19orf81, FOXP4, GOLGA8A, ADAM33, IQCH, CAPN15, ZNF182, IGF2, TREM2, C17orf107, ZNF814, OSBPL3, HOXA5, ADAMTS7, ZNF658, ALAS2, CENPT, DNAH1, ITGB1, AHSP, LMCD1, STRADB, DERA, ANO6, ADRB1, TADA3, BFSP1, IMPACT, LRRC1, TBXA2R, HAAO, CDC42BPB, ZFHX3, PMAIP1, PPP1R14A, GNAI1, SLC35G1, PCBP3, ANXA2R, CDC14B, MRTFB, GSK3A, LOXHD1, CENPV, FCGR2B, FNDC11, ST3GAL5, SLC22A5, RAP1GAP, KIF21B, KLF8, DRP2, FCHO2, SPRYD7, ANXA6, RINL, ZNF512B, PCP2, SERTM2, MYO1C, ATP5MJ, PLEKHO1, C1orf226, TCFL5, CHRAC1, ARHGAP21, BMP3, ID3, RPGRIP1, QTGAL, ATP8B4, FECH, ASTL, ZNF385A, ARRB2, SHISAL2A, IL27RA, KCNJ2, PRCD, CDKN1A, COMMD7, DLGAP4, NEGR1, MDFI, SLC35G2, CA8, GTSF1, TRIM36, ATL1, CRIM1, BAIAP2, KLF3, MYO5C, DZANK1, HSPB1, ZNF697, RGCC
